Paper: PMC8907317
Source: Rummagene, which extracts columns of genes from supplementary tables. Genes are given as human symbols even where the study used another organism, and not in the table's order.

Column: 41598_2022_8132_MOESM7_ESM.xlsx-Table_S14-Unnamed_6
Caption: Nine of the SNPs included had previously been associated with three phenotypic traits (Table **S1**)  Supplementary Information 7
Genes (26): CIPC, TRAPPC3L, DACT2, CALHM4, SMOC2, RSPH4A, ZDHHC22, INPP5D, AFDN, POMT2, SAG, TMEM63C, ZUP1, FAM162B, GSTZ1, RWDD1, DGKD, CALHM5, KPNA5, GPRC6A, WDR27, KIF25, CALHM6, DSE, THBS2, ATG16L1

Column: 41598_2022_8132_MOESM7_ESM.xlsx-Table_S16-Unnamed_1
Caption: Nine of the SNPs included had previously been associated with three phenotypic traits (Table **S1**)  Supplementary Information 7
Genes (7): INPP5D, DGKD, GSTZ1, TMEM63C, SAG, CALHM6, POMT2
